Paper: PMC6499218
Source: Rummagene, which extracts columns of genes from supplementary tables. Genes are given as human symbols even where the study used another organism, and not in the table's order.

Column: Table_7.XLSX-human_homologs-Human_Ensembl_Gene_ID
Caption: of the zfM core expression set (for which 294 human homologs were identified, see **Table S7**)  List of the human homologs from zebrafish genes. List of the human homologs from the genes enriched in the zebrafish core macrophage expression dataset  Click here for additional data file
Genes (324): MDP1, BPIFC, CYP2W1, SYPL2, OGFR, CARD9, ABRACL, GNPDA1, LYG2, SERPINB5, ACOD1, CXCR3, PARVG, SIGLEC6, GPR84, MFAP4, RGS14, MS4A15, MFNG, SERPINB2, LYG1, DCSTAMP, CD180, SIGLEC11, RGS13, CD68, CDH3, GPR141, LRRC15, HLA-DRB1, GPR132, HLA-DQB2, TMEM179B, MARCO, ARL11, RASA2, LECT2, MS4A18, ITGB7, PLEK, CD22, RAB32, TFEB, SERPINB3, AQP7, CSF2RB, PTPRJ, P2RY14, NPC2, SERPINB10, CMA1, EFHD2, HLA-DRB5, GJB1, MS4A4A, SH2D1B, MX2, RDH12, OSTF1, RHOG, GRN, HAVCR1, ADGRG5, LTB4R, TFEC, STOML3, HAVCR2, SIGLEC8, CTSC, HLA-DPA1, GM2A, ART5, SLA, TCIRG1, FABP7, C1QA, PLA2G4F, ASAH1, ARPC1B, SAMSN1, TNFRSF1B, PGLYRP3, NAPSA, GRAP2, LGALS9, CTSH, IL1B, MAPK12, CTSZ, ASTL, SIGLEC14, WAS, TNF, RNASEK, HLA-DQA1, IL10, ENPP1, PTPN18, DAPP1, GDPD3, LGALS3BP, CD33, RAB8B, CNDP2, SERPINB13, ITGAM, LTA4H, IRF7, ARHGAP4, GLIPR2, CXCL11, BCL2L14, HLA-DMB, LGALS9B, ACP5, PTPN22, IL12B, DNASE1L3, PTPRC, MMP9, C19orf12, PLAU, OXER1, LYN, OCSTAMP, TLR4, SRGN, TRPV2, SERPINB4, HS1BP3, SERPINB8, CXCR4, BAX, CYRIB, CLEC4A, MYO1F, PYDC1, PTGIS, PIK3R5, PPP1R18, CTSL, SCPEP1, HMOX1, VASP, ANTXR2, XKR8, OSTM1, IL6R, ART3, IL21, XAF1, SLC2A6, RGS2, LCP1, ARPC5, NFIL3, CCR9, APOC1, CLEC4D, CSF3, RNF19B, NCF2, RNASET2, IRF8, NCF1, SGPL1, HLA-DPB1, LPO, ANPEP, SFTPB, MPO, LTB4R2, OLFM4, MOXD1, CFB, ARL5C, DOK2, ADGRG1, ITGAX, TEC, POU5F1B, NPL, COTL1, TIPE2, ARHGDIG, SPI1, HLA-DQA2, PTPN6, FYB1, LGALS1, SPIC, CYB561A3, GRAP, SIGLEC10, SERPINB11, FERMT3, TMC6, OVGP1, CYBB, SIGLEC5, MYO1G, RAC2, MRPS15, ALOX5AP, ADA2, TLR1, CSF1R, MS4A8, MPEG1, TRPV1, PGLYRP4, CTSS, MS4A4E, CD74, CRTAM, CYTH4, IFI30, SNX10, SEMA4A, VSIR, AGTRAP, AQP7B, TNFRSF18, TLR5, G0S2, NRROS, CLEC6A, FUT7, PSME1, GRAPL, MRC1, SIGLEC12, LTA, SERPINB7, GSDME, CD53, SIGLEC7, ITGAD, ITGAE, LPAR5, WDFY4, HLA-DQB1, TLR10, TGFB1, ADAM8, SERPINB6, SERPINB12, CXCL8, ALS2, ANO9, CDH1, RAB44, THY1, PSME2, ART1, PIK3CB, HLA-DOA, TEX15, RAB11FIP4, SLC35F6, SIGLEC9, SLC7A7, CSF3R, HCLS1, GLIPR1, VMP1, STX11, ALPK1, NEDD8-MDP1, POU5F1, CLEC4E, PRKCQ, C1QB, PTAFR, PYCARD, CMKLR1, SLC4A2, IL22RA2, PSTPIP1, MX1, DNASE2B, TNFRSF1A, TLR6, C10orf71, GAS7, ABCA1, TLR8, PIGR, CORO1A, MS4A12, HLA-DRA, SERPINB9, ART4, DRAM1, POU5F2, CD300LG, HLA-DOB, FMNL1, MCOLN3, PACC1, GGH, NLRP6, FGL2, CYBA, CAPG, LYZ, CALHM6, GPD1, SKAP2, CLEC4C, PSTPIP2, PGLYRP1, EPX, FUT9, IL10RA, BLNK, OGFRL1, TMEM268, RNF213, NBEAL2, ITGB2, LGALS9C, NCF4, MMP13

Column: Table_7.XLSX-human_homologs-HGNC_symbol
Genes (323): CRTAM, LYG1, ADGRG1, TLR1, HLA-DPA1, MDP1, PIK3R5, SERPINB7, WDFY4, ARHGAP4, HLA-DOA, ANPEP, RGS14, BCL2L14, EPX, RASA2, LECT2, PSME2, FERMT3, CD180, NLRP6, CXCR3, SERPINB13, ADGRG5, OVGP1, SPI1, CD33, PTPN18, APOC1, IRF8, CLEC6A, BPIFC, SLC35F6, MMP9, SH2D1B, CDH3, GDPD3, POU5F1B, SYPL2, CCR9, PARVG, NCF4, HLA-DOB, ITGB7, NPC2, DNASE2B, BLNK, TRPV1, SCPEP1, PLA2G4F, PTPN6, C19orf12, RNF213, PGLYRP3, SERPINB8, ACOD1, STOML3, PSTPIP1, RDH12, SIGLEC7, NPL, DNASE1L3, DCSTAMP, SEMA4A, LRRC15, PTPN22, ARPC1B, POU5F2, TNF, LGALS9C, ART5, LTB4R, CORO1A, IL22RA2, HS1BP3, MS4A8, IL6R, IL12B, GPR141, ITGAE, SERPINB5, FUT7, XKR8, NRROS, SIGLEC6, SIGLEC11, BAX, ABCA1, CARD9, TLR10, MARCO, MFNG, NCF2, PYDC1, RNASEK, RNASET2, STX11, SIGLEC10, C1QB, ITGB2, SERPINB10, SERPINB4, MOXD1, LYZ, ANO9, ANTXR2, TLR6, CALHM6, GJB1, ENPP1, SLC7A7, PSTPIP2, MS4A12, GNPDA1, HLA-DPB1, PGLYRP4, AQP7, IFI30, ARHGDIG, ARPC5, SERPINB11, ADA2, LGALS9, ITGAM, GPR132, GRAPL, RGS13, CD74, TNFRSF1B, MYO1G, TNFRSF18, FABP7, CAPG, CD22, IRF7, SERPINB2, TMEM268, SKAP2, MS4A4A, IL10, TEC, ACP5, CXCL8, CD53, FMNL1, PACC1, NAPSA, TMEM179B, PTPRC, LYN, CSF1R, ADAM8, LGALS1, ALS2, RGS2, MAPK12, EFHD2, MYO1F, CTSC, HLA-DQA2, NCF1, CSF3, VMP1, CMKLR1, TFEC, MRC1, POU5F1, HLA-DQB2, CSF2RB, ALPK1, DOK2, IL21, SAMSN1, NBEAL2, CYP2W1, SERPINB9, CYBB, RAB11FIP4, CLEC4A, COTL1, CLEC4D, PRKCQ, TRPV2, GPR84, GSDME, MCOLN3, CD300LG, OSTM1, CLEC4C, DRAM1, CTSL, GRAP, SERPINB6, SRGN, CLEC4E, WAS, OXER1, RHOG, P2RY14, RAB44, PPP1R18, CXCR4, HAVCR1, SIGLEC5, ART3, RAC2, HLA-DRA, GGH, OSTF1, HLA-DQB1, MRPS15, SIGLEC14, C10orf71, PTPRJ, ART4, VSIR, LYG2, ABRACL, GM2A, CNDP2, FUT9, CSF3R, TIPE2, IL10RA, GRAP2, MX1, MS4A4E, RAB32, HLA-DQA1, TCIRG1, TLR4, TNFRSF1A, GAS7, LPO, ARL11, SFTPB, SIGLEC9, CDH1, GRN, GLIPR2, TMC6, SPIC, CD68, HMOX1, LTB4R2, HLA-DRB1, OCSTAMP, SERPINB3, LTA4H, NEDD8-MDP1, RAB8B, SERPINB12, OGFR, MMP13, OGFRL1, MPEG1, SLA, MPO, SNX10, MFAP4, TLR8, PTGIS, ART1, HLA-DMB, LPAR5, MS4A15, CTSZ, PIGR, FYB1, ASTL, HLA-DRB5, NFIL3, RNF19B, DAPP1, VASP, ITGAX, TGFB1, GPD1, PLAU, CYRIB, LTA, TLR5, ITGAD, LCP1, SIGLEC8, MX2, PSME1, FGL2, CYBA, AGTRAP, CTSS, OLFM4, SGPL1, PIK3CB, CYB561A3, TEX15, TFEB, IL1B, PGLYRP1, CFB, LGALS9B, CMA1, CYTH4, G0S2, PYCARD, CXCL11, PTAFR, HCLS1, ALOX5AP, PLEK, MS4A18, XAF1, GLIPR1, SLC4A2, SIGLEC12, SLC2A6, HAVCR2, CTSH, THY1, ARL5C, LGALS3BP, C1QA, ASAH1
